Paper: PMC3293042
Gene lists read by software from the paper's tables and supplementary files (Rummagene). Names were converted to human gene symbols, whatever the organism studied; row order is not kept.

Column: 1742-2094-9-7.nxml--Antigen
Caption: blocked with antibody diluent (IHC-Tek™). Sections were incubated with primary antibodies listed in Table **2**  Primary antibodies used for immunohistochemistryLy6GIBA1CD11bCD4CD45.1CD45.2SMI32STAT1CD45RIL4MBP
Genes (6): AIF1, CD4, IL4, MBP, PTPRC, STAT1
